Gene lists read by software from the paper's tables and supplementary files (Rummagene). Names were converted to human gene symbols, whatever the organism studied; row order is not kept.

Genes (19): ASXL1, ATR, AXIN1, B2M, BRCA2, CCND3, CD274, CD36, CDC73, DNMT3A, FBXO11, JAK2, KDM4C, MSH6, PDCD1LG2, PTCH1, TP53, TSC2, XPO1
Column: bcj201625a.nxml--Known_drivers_and_potential_driver_mutations
Caption: carcinoma of the face.8 Besides the TSC2 mutation, several other oncogenic variants were detected (**Table 1**)  Oncogenic genomic alterations foundGeneTSC2DNMT3APTCH1ATRBRCA2B2MMSH6TP53ASXL1XPO1AXIN1FBXO11CD36CDC73JAK2CD274PDCD1LG2CCND3KDM4C

Paper: PMC4916294
